Gene lists read by software from the paper's tables and supplementary files (Rummagene). Names were converted to human gene symbols, whatever the organism studied; row order is not kept.

Genes (22): SMIM20 MCUR1 ATP6AP2 MYH7B ACO1 CXCL8 YME1L1 MT2A ECE1 COX17 LCN2 HIGD1A LIG3 STEAP3 ADM FTMT ZNF260 HADHA TFRC HPX SIRT7 COA3
Column: jcm-10-04937.nxml--Symbol
Caption: As shown in **Table 3**  Fold-change of candidate genes in a chronic HF population with systemic ID versus no-IDACO1ADMATP6AP2COA3COX17CXCL8ECE1FTMTHADHAHIGD1AHPXLCN2LIG3MCUR1MT2AMYH7BSIRT7SMIM20STEAP3TFRCYME1L1ZNF260

Paper: PMC8585093
